Paper: PMC5053509
Gene lists read by software from the paper's tables and supplementary files (Rummagene). Names were converted to human gene symbols, whatever the organism studied; row order is not kept.

Column: ppat.1005890.s008.docx-1-Unnamed_0
Caption: common tests for positive selection (PAML, FEL, REL, and MEME) as fully described in **S1 Table**  Evolutionary analysis of genes involved in RNA metabolism.This table summarizes the results from all of the evolutionary analyses that were performed.(DOCX)  Click here for additional data file
Genes (7): DIS3, EXOSC3, EXOSC5, EXOSC6, EXOSC7, EXOSC8, EXOSC9
